Source: Rummagene, which extracts columns of genes from supplementary tables. Genes are given as human symbols even where the study used another organism, and not in the table's order.

Genes (5): AHCY, EPHB6, IKZF3, RPL23, STAT1
Column: 12265_2025_Article_10723.nxml-Table_1-Unnamed_0

Genes (69): ABRACL, ABRAXAS1, AHCY, APBB1, ASH1L, ATP1A1, CCR7, CHMP1B, DDX5, EIF2AK2, EIF2D, EIF3E, ENOSF1, EPHB6, EPSTI1, FHIT, FLT3LG, IFI44L, IKZF3, IL7R, IQGAP2, KLHL36, LDHB, LYRM7, MACF1, MT-CO1, MT-CO3, MX1, NAP1L1, NBEAL1, NDFIP1, NOAZFP, NOB1, NPM3, NSUN6, PABPC4, PARP14, PPWD1, PRKCA, PTPRC, RNF213, RPL13A, RPL23, RPL27A, RPL31, RPL37A, RPL38, RPLP2, RPS11, RPS17, RPS20, RPS4X, RYK, SATB1, SEC62, SGTA, SH3YL1, SLFN5, SMCHD1, SP100, SPART, STAT1, STK4, SYNE2, TSHZ2, TXK, TXNIP, UTRN, XAF1
Column: 12265_2025_10723_MOESM1_ESM.docx-2-Gene_name

Paper: PMC12872752
